Paper: PMC8652836
Source: Rummagene, which extracts columns of genes from supplementary tables. Genes are given as human symbols even where the study used another organism, and not in the table's order.

Column: IJLH-43-1325.nxml--Gene_symbol
Genes (16): RPS17, RPL12, RPL14, NOD2, RPS9, CLIC1, RPL15, RPS15, RPS6, RPL24, EIF3G, COX6C, EIF3K, MRPS12, HIGD2A, SNRPB

Column: IJLH-43-1325-s005.docx-0-Unnamed_0
Genes (29): RPL12, SLC16A1, RPL15, SNRPB, TUBB4B, HIGD2A, RPL14, COX6C, RPS9, LDHA, EIF3K, RPS6, HMOX1, COX8A, STOML2, NDUFS6, GAPDH, SNRPE, BCAP31, PSMB4, CLIC1, RPS17, MRPS12, NDUFA13, RPS15, TXN, DBI, RPL24, EIF3G

Column: IJLH-43-1325-s003.docx-0-Gene_symbol
Genes (12): RPS9, RPL12, RPL15, RPS17, EIF3K, RPL24, RPL14, MRPS12, CLIC1, RPS15, EIF3G, RPS6

Column: IJLH-43-1325-s001.docx-0-Gene_symbol
Genes (98): HGF, RPS15, UXT, RPL35A, COX6C, COX7C, RPL37A, CD99, FBL, PRCP, CYP1B1, RPL24, RPL10A, BTF3, DRC9, COX8A, FAM162A, RPL11, RPL32, RPL29, NOD2, RPS17, RPLP0, SPATA6, NDUFB8, CDKN1A, VDAC2, RBFOX2, SNRPB, EIF3K, DKK1, STOML2, HIGD2A, AVEN, RPL36, TIMM13, TOP6BL, COXFA4, TOMM20, UQCR11, NDUFS6, ARPC5L, RPS9, DRAP1, TUBB4B, H1-2, ORMDL2, A2M, AKAP12, SNRPD2, NDNF, NDUFA2, NDUFA13, RPL14, TMEM131L, RPL12, PLA2G7, PTPN22, SKP1, WDR83OS, HMOX1, RNF7, GPR15, RPL15, RPS19, UBA52, NDUFV1, TMEM147, RPS6, TXN, PSMB7, DBI, ATP5PD, CLPP, NRP1, SLC16A1, RPL31, GADD45A, ARHGAP4, BZW2, EIF3G, EMC7, ATP5PO, BCAP31, SNRPE, PSMB4, RPS7, CTSH, VCAM1, CLIC1, AEN, LDHA, HINT1, H2BC5, RPL35, GAPDH, PSMC3, MRPS12

Column: IJLH-43-1325-s004.docx-0-Unnamed_0
Genes (83): TIMM13, PSMB4, RPL14, LDHA, RPL24, TUBB4B, RPL32, HGF, HINT1, EIF3G, UQCR11, STOML2, RPS17, GAPDH, SKP1, SNRPE, RPL10A, COX8A, UBA52, CYP1B1, RPL36, RPL29, H1-2, NDUFS6, MRPS12, RPS9, CLIC1, PSMB7, RPL31, SNRPB, RPS15, TXN, NDUFB8, COXFA4, RPL11, DRAP1, CLPP, PSMC3, UXT, GADD45A, TOMM20, RPL12, DKK1, SNRPD2, COX6C, WDR83OS, FAM162A, ATP5PD, RPLP0, PTPN22, RPL35A, VDAC2, NDUFA13, NOD2, PRCP, NDUFV1, RNF7, VCAM1, TMEM147, NDNF, COX7C, H2BC5, RPL15, EIF3K, HMOX1, RPS6, EMC7, RPS19, RPS7, NRP1, BTF3, CDKN1A, BCAP31, RPL35, SLC16A1, FBL, A2M, NDUFA2, HIGD2A, AEN, ATP5PO, DBI, RPL37A
